Paper: PMC3393821
Source: Rummagene, which extracts columns of genes from supplementary tables. Genes are given as human symbols even where the study used another organism, and not in the table's order.

Column: v1.xml-Table_2-a_T-cell_receptor_pathway_genes
Genes (7): NFKBIE, PIK3CG, PAK1, MAPK14, PTPN6, ARHGAP12, RASGRP1
